Paper: PMC12732324
Source: Rummagene, which extracts columns of genes from supplementary tables. Genes are given as human symbols even where the study used another organism, and not in the table's order.

Column: mmc1.pdf-0-HSPA8
Genes (6): HSPA1B, KRT1, KRT10, KRT2, KRT9, TUBB
